Paper: PMC10041278
Gene lists read by software from the paper's tables and supplementary files (Rummagene). Names were converted to human gene symbols, whatever the organism studied; row order is not kept.

Column: JFMPC-11-7335.nxml--Tube2_B-Tube
Caption: aspirate were considered for immunophenotyping. Immunohenotyping was done using BD biosciences 6 color Flow-cytometer. **Table 1**  Table showing the CD markers used in different tubes for the purpose of immunophenotyping (original table)CD64CD33HLA-DRCD13CD117CD45
Genes (5): CD34 CD38 PTPRC CD19 MME

Column: JFMPC-11-7335.nxml--Tube3_T-Tube
Genes (5): PTPRC CD8A CD5 CD4 CD7

Column: JFMPC-11-7335.nxml--Tube4_Myeloid
Genes (5): FCGR1A PTPRC CD33 KIT ANPEP
